Paper: PMC9760971
Gene lists read by software from the paper's tables and supplementary files (Rummagene). Names were converted to human gene symbols, whatever the organism studied; row order is not kept.

Column: DataSheet_1.pdf-1-Antibody_Name
Caption: stromal cell subsets into 10 unique classification phenotypes. Antibody clone information is detailed in **Supplemental Table 1**  Click here for additional data file
Genes (27): FOXP3, CD86, MPO, CD28, PECAM1, CD19, TCF7, LAG3, CD4, FUT4, CD163, CR2, ACTA1, ITGAX, CD68, MRC1, CTLA4, CD38, CD27, NCAM1, CASP3, PTPRC, CD8A, B2M, CD14, SOX10, CD274
